Gene lists read by software from the paper's tables and supplementary files (Rummagene). Names were converted to human gene symbols, whatever the organism studied; row order is not kept.

Genes (5): FCGR2A IKZF3 IL23R NOD2 PTGER4
Column: v1.xml-Table_1-NearestGene

Genes (11): HDAC11 HLA-DQA1 HLA-DRA HLA-DRB1 IL12B IL23R KAT2A LDAH PTGER4 STAT3 STAT5A
Column: v1.xml-Table_2-Nearest_Gene

Paper: PMC4685036
